Paper: PMC9020517
Gene lists read by software from the paper's tables and supplementary files (Rummagene). Names were converted to human gene symbols, whatever the organism studied; row order is not kept.

Column: 41467_2021_26189_MOESM4_ESM.xlsx-1_Fig_4b_HEK293-Unnamed_3
Genes (190): UFD1, HSPA4L, WDR26, USP14, PSMD10, HADHA, ITCH, PSMD6, BRCC3, PSMD11, PSMD14, TIMM8B, HADHB, HUWE1, UBE2C, BIRC2, UBA1, HSPA9, PSMA7, UBR3, USP9X, KBTBD7, UBE2S, PSMA5, KLHDC3, TIMM8A, USP15, HERC4, COPS6, PHGDH, UBE2K, TRAF2, DNAJA2, PSMC5, RIOK3, PSMD7, PSMB7, SENP8, PSMB1, GET4, UBE3A, PSMB4, CUL1, UCHL1, NCS1, DCAF8, RAD23B, AMBRA1, HECTD1, UBE2O, PSMD4, DIABLO, TCAF1, OTUB2, PCNA, COPS5, EIF4A1, PSMD1, PSMD12, UBR1, RNF40, FAF1, GET3, PSMC1, PSMC2, CCT8, UBR5, COPS3, PSMB6, DDX5, XIAP, RLIM, HDAC6, ZNRD2, USP7, USP16, AMOT, RNF126, SHARPIN, PSMA3, ZYG11B, USP24, TAGLN2, TOM1L2, PSMB2, PSMD13, COPS2, USP3, HSPH1, PSMA6, NPLOC4, UBE2E1, NAP1L4, DCAF1, NUB1, RNF20, UBE2Q1, UBL4A, RNF220, NAE1, PDCD6, USP5, BRAP, CS, PSMA2, OTUB1, UBE2R2, PGAM1, KLHDC10, HNRNPUL1, GPS1, ZER1, CUL4B, PSMA4, UBE3C, UCHL3, BABAM1, PSMC6, PSMC4, HSP90AA1, HSPA8, RBBP7, CCT6A, PSMB5, PRDX3, MAGED1, ABHD10, RANBP9, ABRAXAS2, FASN, PJA2, ELOC, UBA3, WRNIP1, TOM1, IMPDH2, SKP1, CUL2, VCP, ACLY, COPS8, UBE2M, PSMD2, TCP1, UBR2, EIF3I, UBE2A, NONO, GDI2, ADRM1, PSMD3, UBE2L3, HSP90AB1, WAC, CCT7, NAP1L1, UBQLN1, KLHL22, ARIH1, BABAM2, UBE2G1, UBR4, CCT5, CUL3, PSMF1, KLHDC2, OTUD5, PSMB3, RPS27A, RNF25, UBAC1, USP13, PSMA1, RPL24, RNF31, TIMM13, PSMC3, UCHL5, RNF123, OTUD7B, RAD18, CAND1, UBE2T, CDC34, FBXO7, HSPA4, COPS4, ELOB, PSMD8, UBA6

Column: 41467_2021_26189_MOESM4_ESM.xlsx-2_Fig_4b_SHSY5Y-Unnamed_3
Genes (100): USP13, PSMA6, BIRC2, CALML5, UBA6, UBE2D2, GET3, UBR4, RIOK3, BRAP, OTUD7B, USP5, HERC4, TIGD1, ELOC, HSPA4, UCHL5, PSMD2, PSMD4, NEDD4, BRCC3, UBE3C, USP3, PSMC2, PSMC1, RNF31, UBE2A, UBQLN1, GRN, NUB1, HECTD1, ELOB, UBR1, USP14, RNF216, PSMC4, ADRM1, PSMD5, PSMC6, KLHDC2, PSMD13, UBR5, HSPA8, USP16, UBE2L3, SCAMP3, UBA1, USP4, HUWE1, UBL4A, HSPA9, PSMD7, UBR2, MYO1B, CLINT1, UBR3, NAE1, HAGH, OTUB1, BABAM2, UCHL3, UBE2K, RNF25, PSMD8, UBA3, RLIM, UBE2M, PSMD11, PSMC5, PSMD1, PSMD12, RNF20, PSMD3, UBE3A, RNF40, UBE2T, RAD18, SQSTM1, DIABLO, PSMC3, RPL22, RNF126, BABAM1, PSMD6, TRAF2, UCHL1, PDCD6, WRNIP1, HDAC6, NIPSNAP1, TIMM8A, TOM1L2, TIMM13, CUL2, UBE2E1, HIP1, TCAF1, ABRAXAS2, HSPH1, HERC3

Column: 41467_2021_26189_MOESM4_ESM.xlsx-5_HEK_all_identified_proteins-Unnamed_3
Genes (1113): XRCC6, DYNLRB1, RAVER1, XRN2, ACTR10, RPL8, VAT1, RBCK1, NCAPG, SAR1A, MCCC2, GAK, RPS9, SNU13, SNRNP70, FARSB, HAGH, EIF3M, PJA2, H4C1, RAN, KGD4, LSM2, RPRD2, PSMD12, TRIM28, ILF3, DNAJC3, DUT, ZYG11B, MTAP, GID8, ENAH, GET3, PSMA4, MCM4, GTF2I, BPIFA1, SARNP, EPRS1, TOM1L2, PSMB2, DCTN4, CACYBP, UBE2T, USP11, HGS, ZER1, GAN, ACTBL2, CSTF1, RPS25, CRTC3, UBE2Q1, RANBP9, NUP133, NDUFA8, KBTBD6, MUC2, MPP2, CNN3, KPNA2, OAT, PRKDC, CCT5, RBM8A, CEP170, NAPA, CAPN1, PRDX1, THBS1, PSMD9, PSMA1, HNRNPAB, EIF3L, PSMD1, FBXO7, RPL4, MTPN, FABP5, MRPL37, RPS4X, CLTA, SF3B1, PDIA6, SRSF1, PQBP1, ATXN3, POLR2E, KRT8, BTF3, PFDN4, SNRPD2, DDX5, RACK1, VCP, UBE2K, ITCH, RPS16, MCM6, DLD, DCAF7, ISOC1, CFL1, PBDC1, RARS1, GET4, NCAPH, BZW2, RAD23B, ACTB, TCP1, ZNRD2, DCAF11, PA2G4, HSP90AB1, CRBN, CUL2, DAZAP1, ARL1, KHSRP, LONP1, HDAC2, PSMC2, ASNS, HERC1, SUGT1, SMU1, RPL11, PSMB10, PIF1, RNASEH2C, RPL10A, GRB2, RPS5, CAPZA2, BAX, PDIA3, NACA, CCAR2, RPA2, MCM2, TUBB8, PKD1L3, SMC4, KBTBD7, ACOT7, MAGED2, BABAM1, PPP1R7, SNRPA1, PSMC5, LSM8, COQ8A, SRP72, PIGR, BAG2, PRDX6, EXOSC7, DDB1, GLO1, RCN2, PSMA7, CLINT1, NSUN2, RPL19, AP3M1, TRIM68, EPS15L1, NELFB, KRT78, FCGBP, AP3B1, HNRNPL, FLYWCH2, GNPTAB, RPL15, HNRNPM, SNCA, STATH, HSPA4, HPCAL1, CALCOCO2, BEND5, RAD18, PITPNB, USP16, MYOCD, EZR, RUVBL2, RNF123, ORM1, HNRNPA3, ACTR1A, EIF3D, SEH1L, PPP3R1, MTREX, HNRNPU, MAP4, CFB, HSPA5, NOSIP, TFG, PSMD7, PRDX5, SNRPE, RELA, SRRT, RPS27A, ZG16B, SOD1, RPS13, LAMTOR5, CCT3, HSPA4L, AMOT, RNF31, TRIP13, FBLL1, GLUL, RPA1, LUC7L, SERBP1, CCDC6, CARM1, SSB, RPSA, PCBP2, LDHA, MAPRE1, KPNA3, RPL38, PRPF19, ZC4H2, RPA3, BABAM2, EEF2, UCHL3, COPE, TBK1, RNF25, IRF2BP1, GPS1, PPA1, SDF2L1, HNRNPH1, FEN1, KDM1A, FKBP4, POLR1C, SERPINA1, CSTB, OTUB1, TOM1, RPRD1B, C3, KIF11, HLTF, UCK2, PAICS, DPYSL2, UBE2L3, STRAP, FEM1B, SCGB1D1, SMC3, AMBRA1, RO60, ANP32B, USP9X, BRCC3, CCT7, PRPF39, SRP68, DHX15, USP5, PMPCA, PRSS3, TMSB10, LGALS7, DHX9, FBXL15, DCAF1, FASN, FAU, UBE2E1, RPL13, RPL23, CUL4A, HDAC6, SLPI, RNF115, KRT73, TECTA, FLNB, ARIH1, PCNA, PSPC1, TPD52L2, RBM3, CCT8, OGT, MCM5, RPL12, ELAVL1, IQGAP1, RPS3A, RFC4, PC, CTTN, TKT, RBM12, PLIN3, MUC5AC, CAP1, RPS6, KDM5B, CUL5, DCUN1D1, SERPINA10, GDI2, DNHD1, NANS, KRT14, CUL3, ABRAXAS2, ABRAXAS1, PARP1, DDA1, MCM3, EIF3A, CPSF1, APPBP2, MCMBP, SPINDOC, STMN1, DCAF8, GRN, WDR77, WARS1, PSME4, NOB1, PSMB1, NUB1, UFC1, PUF60, TPR, GOT2, YARS1, UCHL5, EIF3B, RPS23, WDTC1, MAP7D3, WBP11, PLG, UBE2D2, YPEL5, NUP155, TARDBP, ALDOA, UBE3A, TRAF2, CNPY2, KLHDC2, POLR2B, RANBP10, SF3A1, HNRNPDL, EIF4H, DDX17, KCMF1, SF3A3, MAT2A, TSR1, RPL24, HSPE1, FGA, API5, CHERP, MTHFD2, NPEPPS, CKAP5, PPIA, RPL28, NIPSNAP1, XIAP, VTA1, CCT4, HTATSF1, BPTF, ACAT2, RPL3, IPO8, DCD, DNM2, IRF2BP2, UBE2M, TCERG1, PNP, UBAC1, KRT77, PFDN6, KPRP, LMNB1, USP13, MRPS35, BIRC2, SNRPD3, S100A8, SMC2, BCKDHA, MUC5B, MCRIP1, TUFM, CHST8, IDI2, SUPT5H, KRT13, ACTR1B, HNRNPUL1, COPB1, RPL21, ARF6, DIS3, XRCC5, GMPS, DSP, RPS24, SGTA, LSM4, VTN, OPRPN, PSMD11, CCAR1, RNF220, NUP62, CSE1L, DNAJC7, ZC3H15, KCTD3, CS, ANXA1, WAC, SPART, RRM2, BUB3, CDC26, CP, GPI, LGALS3BP, DIP2B, BANF1, PLS3, PPP6C, RNF32, CDC37, ELP5, CKB, APRT, WRNIP1, DDX1, HNRNPD, DFFA, PLAA, PIP, HSPH1, DNAJA3, PDCD6, RNF40, RCC1, SH3GLB2, BRK1, PAFAH1B2, CGNL1, RPL9, PDE12, SENP8, LRPPRC, PSMD4, SDCBP, SRP19, NUFIP2, DLST, MATR3, SPC24, ACIN1, CUL1, HERC3, KRT4, KRT16, UBE2O, POLR2C, HDLBP, AAMP, PKM, RBM25, DLAT, S100A11, VIM, NIPBL, RPS18, USP24, MORN4, EIF4G1, KLHDC10, RPS8, RPL32, HDAC1, PDCD4, DIABLO, PTH2R, TSPAN1, AK2, UBE2Z, NPM1, EXOSC4, ENO1, SRSF3, OTUB2, PCBP1, WDR5, EIF4G2, OGDHL, PSMC6, COPS7A, SLC7A6OS, PDAP1, THOC3, TLN1, PSMD2, PDIA4, OTUD5, UBXN7, COPS3, IRAK1, EIF3F, GLRX3, MYCBP, APOA4, SNRPD1, HUWE1, USP15, TXNDC17, SNRNP200, PSME3, FGG, WDR6, SMR3B, RPS14, NAE1, PDHA1, HBD, G3BP1, CA2, RBM42, CALR, U2SURP, ETFB, PRKCSH, RPS15A, ZGRF1, IMPDH2, SKIC8, FBXO22, ENY2, NAP1L4, PIEZO2, TOMM34, NPLOC4, TAB1, PDCD5, FECH, SNAP29, HSPA14, H1-7, HSPD1, ACTR3, BCKDHB, GRPEL1, TPT1, ATP5F1C, PSMC4, RPRD1A, PRDX3, SRRM1, PRMT5, RBM14, TCEA1, BPIFB1, FBXO3, PABPN1, RPS19, SYAP1, PSMB6, PDCD10, SERPINA3, ZUP1, KRT5, RPS3, EEF1B2, PCNP, PPID, OTUD7B, IRS4, AASDHPPT, ZNF493, KLHL22, CDC73, LUC7L3, PPP6R3, HCFC1, MYH14, PSMF1, MPO, PSMB7, JUP, FSCN1, RBBP4, EIF4A1, RPAP3, APOA1, TMC3, HSD17B10, CEP85, RPL36, TNPO1, PDLIM1, GLOD4, FAM184B, DNMBP, UBE3C, ERH, NUDT21, UBE2G1, EFTUD2, CAPS, PFN1, LSM3, DMBT1, UCHL1, PSMA5, HSPA8, RPS17, SNX3, ACTN4, RPL30, TCOF1, LSM12, COPA, ZFTRAF1, DCTN2, FLG2, TIMM8B, PSMD6, PSMD3, COPS5, PNN, UBE2R2, UBA1, SPTBN1, TIMM44, LTA4H, RNF19A, HNRNPA0, ZNF503, BCAS2, PPP1CC, ACLY, SQSTM1, U2AF2, USP7, RBBP5, HSPA9, CLN5, PRPS2, FBXL8, COPB2, RNF114, RPL14, RPL5, HADHA, PSMD14, GID4, ALYREF, STAM, DYNC1LI1, COPS6, KRT9, UBA52, CHMP4B, CAD, BPIFB4, RIOK3, PARK7, SF3A2, SRP9, ARCN1, ALDH18A1, RAD54B, CDC34, EEF1G, SMC1A, PHF5A, DNAJA1, RTCB, PRPF4, ENSA, BIRC6, RANGAP1, MYCBP2, UBQLN1, RANBP1, SPRTN, RPL18, RPS11, POLQ, HINT1, VBP1, CLTC, GCN1, FBXO21, SNRPC, GAPDH, TUBB, URGCP, UBR4, SEC13, DCTN1, SLIRP, MAGED4, LIMA1, FAF1, ACP1, VCL, PLEKHA5, MCM7, ARFGAP2, CCT2, IARS1, DDX46, MRPS22, RMND5A, PRPF8, PPP4C, KLHDC3, SBDS, RPLP1, RPL7A, GART, KRT17, MAD2L1, NUP85, CTSB, COPS2, RCC2, KLHL25, PDCD6IP, DBT, USP14, PCCB, EIF3K, KIF5B, LTF, ANKRD13A, GANAB, PNPLA2, PRDX2, TF, KRT1, RPS20, SF3B5, CSDE1, TPI1, HNRNPA2B1, CANX, UBA6, SRP54, KARS1, MTA2, FLNA, HSPBP1, COPZ1, PPP1R8, RPL31, RPLP2, PSMA6, ABRACL, SHMT2, SRSF7, NUDT5, LYZ, ANK3, UBR3, SRM, CLIC1, MRPL12, UBE2S, BPIFB2, UBR1, FGB, MIF, SCGB2A1, HSP90AA1, PIP4K2A, AIMP1, DBN1, SNW1, PSMB5, DBI, RNPS1, MINDY1, ALDH1A1, RBM38, MYH10, LCN1, RBBP7, IPO5, ATP5PO, RAE1, UBA3, ANP32E, SF3B2, ARF4, ELOC, VARS1, FUBP1, RNF20, CDC27, PABPC4, CPSF6, PSMA2, PEF1, COPS8, UBAP2L, PWP1, TBCA, CCT6A, SAA1, RCHY1, TXN, TRAP1, PDHB, AIP, NASP, TWF2, SHARPIN, USP4, SFPQ, PSMB3, CCT6B, RARRES1, TBC1D15, LCN2, UBL4A, XPO1, KRT19, SCNN1D, UBR5, TAGLN2, HAT1, ARHGEF1, ILF2, UBQLN2, RPS28, ATP5F1A, WDR26, PSAT1, EEF1D, COPS7B, LRRC40, CCDC124, MTHFD1, WDR82, POLDIP3, AHCY, UBXN1, CTNND1, RPL6, AHSG, TRIP6, RAD23A, OGDH, RPS12, PDZD11, TPP1, SF3B6, CALML5, LARS1, NPM3, CDC42EP1, BCKDK, MYL6, CTPS1, ESD, TRMT112, PI3, SNX2, PUM1, USP3, KLHL12, RLIM, CLU, YTHDF2, LIMS1, KRT10, ARHGDIA, MRPS23, HIP1, EIF2S2, NUCLEOLIN, STUB1, MSH2, USP28, STIP1, PFAS, ATIC, A2M, TP53, N4BP2L2, DDX6, CORO1C, RNF126, EIF3E, HMGB2, ACTN1, RNF138, NAP1L1, RPL23A, PEBP1, CUL4B, PTGES3, MDH1, ELANE, HADHB, DSC1, UBE2H, KHDRBS1, ADRM1, PLRG1, PPIH, EDC4, MYO6, ATP6V1A, SRRM2, ACTG1, COPS4, HPRT1, NUP93, ANKRD39, RPL27, UBR2, ALDOC, HSPB1, YWHAE, P4HB, MDH2, RPL27A, UIMC1, SYNCRIP, QKI, BOLA2, PCMT1, PSMD8, RPS7, COPG1, TRIP12, PFDN2, SH3GLB1, DNAJB1, PHGDH, PGD, KRT82, DDI2, YWHAZ, TCAF1, SAA2, PCCA, PSMD10, ANXA5, OBSL1, PRMT1, KCNA1, CSNK2A2, SF3B3, DNAJA2, SRI, MUC1, MCCC1, SRSF11, NUDC, LACRT, LRRC59, RPL7, TIMM8A, KRT2, SPTAN1, NSFL1C, HECTD1, CTSG, SH3GL1, MYH9, RUVBL1, ELOB, ATP5F1B, ATXN2L, PGAM1, PSME3IP1, MNS1, TARS1, DNM1L, MAGED1, RTRAF, KATNAL2, RBM39, IGFL4, HERC4, NHP2, MKLN1, RBM22, HNRNPK, ABHD10, PSMA3, PTBP1, BRAP, PRPS1, RPL18A, SF1, IPO7, CAND1, TOLLIP, YWHAQ, ALDH3A1, IDE, TMPO, UBE2B, PRPF40A, GSTP1, NELFA, WDR41, SKP1, MAEA, HNRNPR, SNAP23, EPS15, S100A9, TALDO1, PSMD13, RPL22, PPP2R1A, EIF6, ENO2, RPS2, SLC22A12, NCAPD2, FKBP1A, SRSF6, ATRIP, DDX39A, EIF3G, GIGYF2, DSG1, TUBAL3, ETF1, CAPZB, CAPZA1, DARS1, PSMB4, C1QBP, ETFA, DYNC1H1, PSMC3, EIF4E2, CLNS1A, HSP90B1, SERPINH1, LDHB, LUC7L2, EIF3I, RPS21, NCS1, PLEC, PPM1G, ALB, DNAJB11, UBQLN4, PPIB, TMEM263, TUBA1C, TRAFD1, PSMC1, ELP6, ARMC8, UBE2C, SCGB1D2, NONO, TIMM13, EIF3H, HNRNPF, DRG1, CRKL, TIMP1, SRP14, RPL13A, ACACA, SEL1L2, UBE2A, UFD1, LANCL1, SCAMP3, PGK1, KPNB1

Column: 41467_2021_26189_MOESM4_ESM.xlsx-6_SHSY5Y_all_ident_proteins-Unnamed_3
Genes (1979): KRT13, PPP1R18, ZSWIM8, WASHC4, UTP14A, IVD, DNAJC2, SFRP1, PTGES2, RPS28, RPS5, SNX9, ARIH1, PYGB, KRTAP19-5, MYDGF, EIF3H, DDX42, MRPS23, ZYX, PPP3R1, C1QBP, USP28, SMARCAD1, PSMB6, ACTBL2, PRPF8, S100A10, CACYBP, BYSL, VARS1, NCAPG, TCAF1, CORO1B, TARDBP, EIF2B5, VPS28, H3-7, IMPDH1, ARCN1, HDAC7, HK1, H1-10, SNRPA1, PSMB4, FASTKD4, TNPO1, APPL2, CSTA, SLC3A2, SIPA1, SDF2, MYLK, COPS5, PRKAR2B, NEXN, NFS1, DYNC1H1, FARSB, CCDC6, FKBP10, TRIM28, PSMA4, PPP2R1A, CPNE2, PRRC2C, AP2A2, PBDC1, HSPBP1, EEF2, PAF1, UBA6, LONP1, KRT81, SHARPIN, ACP1, EXOC4, ECHS1, EIF4G1, CBX3, PGK1, COL18A1, AHCY, PAFAH1B1, SAP30BP, POLR2C, THY1, CDC73, NAE1, PFN1, LANCL1, NOP58, SH3GLB2, G3BP1, RPL22, RAN, PRMT5, EDEM3, LUC7L2, IRF2BP1, WDR12, MTOR, CCT7, ABRAXAS1, RPA1, STIP1, ALDOC, MACROD1, OGT, GBA1, VPS35, TPP1, MRPL13, CNOT7, EIF4E, CCT2, PSMA5, GRWD1, AKAP12, SERPINB4, KLHDC3, PTPN14, PCBP1, CALU, EMILIN2, PRRC2A, SMC3, WDR82, FDPS, RRP12, RPL37A, RBM22, ABCF1, EHD1, SRP19, PPIB, AARS1, PA2G4, SEC24D, ESD, BCKDHB, ACIN1, SRP14, COG4, DPP3, UBAP2L, PLCL2, PPP1R8, MAPRE1, GNL2, CRK, RNF19A, NAGK, HAUS6, PALM, TKT, PC, DNHD1, YWHAG, TOP3A, MUC16, MTREX, DBNL, CEP131, NCBP2, ANLN, TRA2A, SARNP, RAB14, PFDN2, HAT1, EMG1, NME4, DDAH1, CALD1, COP1, KRT1, UBL4A, KRT86, FKBP4, IGF2BP3, ARF4, KIF14, MVP, H6PD, UFM1, PRRC1, OVCA2, GPATCH4, SNRNP70, ANKRD39, EML4, GDI1, FERMT2, ARFGAP2, NHP2, NUBP2, USP7, RCC2, HIP1, MYH9, TBL1XR1, ATXN2L, RPLP2, SMARCC1, COPA, RPS9, FN1, PRKDC, SMTN, USP15, DCAF7, MTHFD1, PABPN1, SUGP2, SNAP29, KPNA3, MACF1, DLST, FARSA, RPS15, TJP1, DLG5, STAU1, SNRPE, SH3GLB1, DDB2, ADRM1, CTSA, VTA1, PDIA4, MBD3, MRPS35, PRDX2, TIMM8A, QKI, EIF3B, UBE2O, PLK1, LTA4H, PSMA1, FEN1, TF, PDCD2, DYNC1LI2, ELP4, RNF13, SPINDOC, AP2A1, CEBPZ, SBDS, SPTBN2, EXOSC5, NEDD4, PNPLA6, LMNA, TOX4, PDHB, GANAB, RPN1, THRAP3, HSP90B1, SERBP1, EEA1, CCT6A, RNASEH2C, RAD23B, ME2, RAB21, PRPF31, TAGLN, RSL1D1, XRCC5, CKAP5, PLAA, SCG2, DDX47, C1orf122, DNAJA2, CD2BP2, HNRNPA3, CNOT10, ACTR10, CDC42, TOR1B, DIS3, PPP1R13L, MRPS22, HDGF, SEC31A, CS, ABLIM1, FABP5, WDR3, EZR, HDAC6, NUP88, EIF4H, MRPL48, TGFB1I1, LIMA1, VIM, MPRIP, NACA, COX5A, NUFIP2, SPTBN1, SNRPD1, RPS2, SEC23IP, SRSF11, CPSF6, EIF3M, SF3B1, CPSF3, PSMD3, WIPI2, CENPV, TUBGCP3, PSMA2, KHSRP, DNAJA1, HINT1, RIC8A, RPS23, GPS1, PLS3, HMGB2, SMU1, TXNDC12, PSMC5, CCNK, PXN, DAPK3, FAM184B, ACLY, ATP5F1B, IDH2, PRDX5, MTA2, TARS1, SMC2, AFAP1, EXOSC8, RIN1, DYNC2H1, UBLCP1, CD59, TSR1, HSPA9, NASP, KPNA4, RAP1GDS1, RAB32, COPB1, ALB, NDUFAF7, TELO2, PPFIBP1, MAVS, PYCR1, RPL7, RNF111, HEXIM1, LOXL2, GET4, SYNE1, RPS16, DDOST, PABPC4, RAB5C, CKAP4, CPSF4, KRT4, ILF3, HERC3, RAB4A, CPT2, BRAP, IPO7, KRT7, USP24, NUP62CL, ARF6, IMPDH2, CFL1, COPZ1, XTBD1, CTSC, JCAD, NELFA, UPF1, FH, MRPS7, CLASP1, CHAMP1, PIP4K2A, CCNT1, XRCC6, NAV1, SVIL, USP9X, SCAMP3, PPIC, EDC3, PDAP1, KRT78, SMNDC1, PDCD6, CDH13, MRPL53, EXOC2, MAGED1, FIS1, MARCKS, PFN2, PDZD11, PKM, MRPS31, SLX9, ASNS, P4HB, ATP5F1C, HDAC2, SF3B6, CUL1, GNAS, COL6A1, SAR1A, DAXX, FOSL1, FAM114A1, UCHL1, PSMC6, PRMT1, ARHGDIB, YTHDF3, PRSS3, DDX5, DPYSL3, LAP3, RPL15, PDCD5, GNB1, MICALL2, RBM4, LRRC15, RPS25, GIGYF2, RBM33, TTC9C, LRRFIP1, CIAO2B, ALDH1B1, RPA2, KATNAL2, ETFA, RNF126, CSDE1, COPG2, MED27, LRPPRC, SELENBP1, VAT1, U2AF1, DDAH2, COLGALT1, CNOT1, RPS27L, ZW10, CUL2, SHH, NUB1, POLR2E, UBE2K, PAPSS2, CCDC102A, POGLUT3, CLPX, HSPA8, STUB1, NUDT21, PRDX3, CCDC80, STRAP, VWA8, TMOD3, SNRPC, RFC3, ACO2, SRP72, TTN, ATP6V1E1, CPSF2, RBM10, SYAP1, MYO1B, RPL3, GNAI2, PSMD14, PDLIM1, NUCLEOLIN, IARS1, GLRX3, PPIE, CTNNBL1, HECTD1, SMARCE1, VASP, SRSF2, RAB1A, DCPS, SETX, EXOSC1, TUBB8, BIRC2, GNS, CDC37, COX6B1, PSMD1, ADH5, PRKAR2A, GFM1, CRKL, ELP5, SREK1, RBM25, KRT9, DHX9, RNF25, SRP68, SF3A2, ARID1A, SUMO1, UBA5, NDUFAB1, YTHDF2, EIF2S2, GRPEL1, RBM17, COL3A1, CSTB, NUP43, TRAF2, PPP1CC, CKS1B, SF3B5, PCOLCE, RPL27, PLOD1, TMSB4X, PDXDC1, MCRIP1, ACTR1A, TIGD1, RBM8A, GAA, RBMS1, FMN2, GLO1, KRT82, APOD, UBQLN1, SDF2L1, LSM5, CAPZA2, KRT85, PQBP1, CCT8, KPNB1, H4C1, COPS4, RAI14, EHD2, RPL11, STAT1, ACBD3, PCNA, PDIA3, SPTB, GRN, RPS14, TSN, RELA, NEK7, COPS6, SRI, TFRC, SRSF3, TET1, EPS15L1, SNRPB2, AP3M1, TCP1, DCUN1D1, CYCS, FBLL1, RRM2B, EIF2S1, NUP37, SNRPA, ANXA5, UBXN1, MATR3, FBL, SAP30, GPKOW, EXOC5, DLAT, VPS39, CLTA, SF3B3, DNM1L, CNN1, BAX, RHEB, TGM3, LUC7L, TPP2, CAVIN2, RFC2, TMPO, DRG1, RPS12, KRT83, DDX39B, MCMBP, ARL6IP5, HP1BP3, FUBP3, CHERP, AAMP, GPI, RANBP1, RBBP5, ERF, PDIA6, DHX15, TPR, TOMM34, EXOSC3, SEC24C, C9orf78, PLEKHA5, POLR2L, PPIA, FBLN5, ETF1, KIAA1671, KHDRBS1, GABBR1, PPID, BABAM1, TRIM23, UBE2I, ACTA1, HNRNPH1, IDH1, ERH, DCUN1D5, GOT2, EDIL3, MLLT11, GSDME, TMF1, DDB1, CAPN2, SH3KBP1, KRT8, GTF2I, UBA3, FASN, FASTKD2, TUBB, GSTO1, TPT1, STRN3, MICAL2, CDH2, NUP205, DPF2, UBE2B, WBP11, MCCC1, HNRNPF, KRT75, SNX3, PCCA, BCKDK, HINT2, PSMF1, PIP, MRC2, LSM3, KRT18, THUMPD1, ACADVL, USP5, MSI2, NIBAN2, NAMPT, ELOC, IPO8, LRRC59, RDX, DCTN4, MCM5, CFL2, PMPCB, EIF4G2, TSEN34, CALR, LMNB1, DDX21, DYNC1I2, PLOD3, PRPF39, ITCH, SF3A1, RTN3, KRT35, FLG2, ABHD10, PFKL, SNX1, SEC24B, CTNND1, MAGEC1, VPS26A, GNB2, NTPCR, RPL26, PEA15, DKC1, ESYT1, ARHGEF2, UBE2D2, TUBB6, CNPY2, SUMF2, PRDX4, RPL31, GSN, GID8, GSTP1, UGGT1, PUS7, PTMS, WRNIP1, LSM4, DNAJB1, TXN2, HUWE1, UBE2L3, P3H3, CHCHD5, SEC23A, UQCRC2, DCTN3, PRCC, YWHAZ, MCM6, LGALS3BP, CAND1, TAX1BP3, POLDIP3, HSPA5, SNAP23, PHB2, AP2M1, RPL12, PAFAH1B3, CDC27, N4BP2L2, TP53BP1, CDK6, DIABLO, MTAP, PSMD4, PPP1CB, IQGAP1, MCM7, SERPINA10, FAU, PALM2AKAP2, TMA16, KLHL22, TOM1L2, INTS1, TRAP1, RPL18A, HADHA, GCSH, GIPC1, NT5E, EIF3F, ILK, H1-5, GATD3, CARM1, TRIP13, USP13, PPP1R10, RMI1, DCXR, TWF2, CNDP2, OTUB1, YWHAB, RPS7, PSMC1, PSMD7, ANK3, TBCA, CAVIN1, NEDD4L, HSD17B4, LYRM7, NUDT5, MIX23, PGD, NPEPPS, UGP2, FUS, HNRNPL, KRT6B, ITGA2, SCOC, HNRNPD, NFKB1, AK2, SF3B4, LSM8, RBM14, ARHGEF1, TOLLIP, USP3, NEU1, AP2B1, CAST, MAP4, NIPSNAP1, SH3BP4, ACAT1, DDX39A, PRKCSH, AZGP1, PURB, RPL4, PPP1R9B, EIF4E2, FLNC, ACACA, DYNC1LI1, CCDC69, PKP1, MED10, WDR1, RPS20, STOML2, LCN1, MSN, FILIP1L, RNPEP, COPS8, RPLP1, LSM12, CTNNA2, SMARCAL1, EEF1G, RANBP3, TRMT10C, ATL2, NCS1, PHLDB1, VAMP3, AP1G1, YARS1, ACOT9, UCHL5, SSB, EIF3G, DIAPH1, VPS29, SCFD2, ATL3, KIF23, KPNA2, HDAC1, RPL13, ATIC, MED4, ANKIB1, PTGES3, G3BP2, DEK, CLTCL1, MRPS27, CAPRIN1, FHOD1, FHL2, CDC23, GRB2, CCT3, POLR2B, RPS17, LYZ, NPM3, VPS4B, PTMA, RMDN1, PPA1, SRRT, ITGAV, VCAN, GLB1, DYNLRB1, KRT3, UGDH, EXOSC4, UAP1, RPS15A, FLII, SENP8, INTS8, HPCAL1, CDC5L, HIBADH, AP3D1, WARS1, PML, YWHAQ, CRTAP, ITGB1, MDH2, PFDN6, SRRM1, CUEDC1, HPRT1, NPM1, API5, ATP2A2, TMSB10, PFDN4, DDX46, FKBP3, NUP85, EIF3E, ELOB, ACTB, PRPF40A, HAGH, JUN, MEPCE, FAT3, RNF20, COPS7A, NQO1, PFDN1, BCKDHA, NOL6, CRACD, NUP188, PRPF19, RNF40, CNBP, CCT6B, RPL38, DBN1, UBR3, MDH1, TRIO, CHMP2A, WDR77, ARPC2, BUB3, LDHA, NFKBIB, CPOX, SUCLA2, QRICH1, RPS27, MYOCD, RAB3GAP2, S100A11, FRMD6, PPP1CA, INF2, ARHGEF7, MAP1B, BSG, ATP5F1A, RNMT, LSM2, RPL30, PJA2, SORBS3, DCTN1, LRRC47, HNRNPK, OLA1, SYNPO2, RBBP4, MCM4, LRPAP1, TMED10, RPL10, RBMS3, RPS4X, U2SURP, GCAT, RPS21, RPL36, TJP2, RBM39, PPT1, DNAJB4, GLRX5, KLHDC10, YKT6, SCRN1, PDCL3, DST, MAD1L1, KRT16, RRM1, PURA, POP1, HSP90AB1, WDR5, BOLA2, CLIC4, ACADM, CTBP2, SNRPD3, SMC1A, HNRNPDL, MYL6, EHD4, CSRP1, LARP7, RAB11FIP5, KRT31, PFKP, NDUFA5, SNRPD2, RPS6, HSPD1, DDX23, RARS1, SHCBP1, HADHB, PRKAR1A, FIP1L1, PYCR2, NENF, LPP, SRSF5, CNPY3, FLOT1, WDFY1, NUP58, PARK7, RPL27A, RAD18, DNTTIP2, LEO1, TAGLN2, POTEJ, NIPSNAP2, ZNF496, ALDH7A1, UBE2M, RPP30, ORC4, NCAPD2, URGCP, UBE2G1, ACTG1, MAT2A, MRTO4, POLR2H, ELN, ATRIP, CNPY4, HNRNPR, PHF6, SPARC, RPL23, DCTN6, PIP5K1A, TSFM, ANP32E, RPN2, HCFC1, PSAT1, CAPNS1, LANCL2, PICALM, MED19, RFC5, LAMP1, EXOSC10, GART, PSMB3, CD44, MRPL14, SERPINE1, TUBGCP2, PSMC2, KCMF1, RBM3, STMN1, RANGAP1, RPL6, NOSIP, CAPZA1, DNAJC7, RPL22L1, SNW1, UBR1, KTN1, ITGA3, DYNLT1, CSE1L, DPP7, RAB5B, PCMT1, GTPBP4, GLOD4, MRPS10, NOC4L, COPB2, MRPS9, SHC1, RTRAF, GRHPR, COL1A1, PNN, BCCIP, NUP35, GNL3, COL5A1, KRT2, PSMD9, SEC22B, NFYA, GMPS, VAPA, RAB18, EIF4A2, PSMD5, CHP1, ALDH2, UBE2J2, VPS13D, CD109, TRIP12, MSH3, RPS3, FLNA, PRPF4, RPL14, ANKRD13A, RTN4, GOLPH3, HARS1, ZFR, MYO1C, FTSJ3, CAPN1, NIBAN1, SUPT5H, GPC1, CUL3, LGALS7, APEX1, PHC2, LARP1, SKIC8, KIF5B, ANXA6, PDHA1, EIF4A3, HYPK, LTF, MPST, CDCA8, CNOT12, USP10, DNMT1, EDC4, SERPINA9, GSTK1, EIF2A, ASAH1, USP16, NUP160, CLASP2, IPO5, UBQLN4, DDX17, LAMTOR1, RCC1L, TRIM32, SSR4, EIF3K, MRPS28, MRPL19, SERPINH1, UBQLN2, FAM91A1, PCNP, PRPS1, ELP6, CLU, EDF1, C11orf98, MKI67, KPRP, LAMTOR5, CNP, TALDO1, LGALS1, CHORDC1, CLNS1A, FKBP9, EWSR1, EPM2AIP1, AKR7A2, PSMD11, MRPL58, PLEC, RDH10, UBE2E1, PRDX1, VBP1, NAP1L4, RCN2, RNF115, PDXK, PSMD10, DCD, BANF1, GPNMB, TXNL1, ELAC2, GDI2, TPD52L2, TNS3, JPT1, LUZP1, POLR1C, NIFK, HNRNPUL1, TAOK1, HNRNPM, CBX1, PROCR, TPX2, CANX, LSM14A, ITGAX, HSPH1, MANF, PARVA, CCAR1, ECH1, PDCD10, NONO, EFHD2, PXDN, ERAP1, PSMB5, CDC42EP3, ABRAXAS2, TXN, PSME3IP1, NPLOC4, RBM12, MCM2, ACSF2, DBI, ITIH3, RAD50, RACGAP1, TRRAP, CORO1C, ZNF281, HNRNPU, AHCTF1, TPM3, EIF2AK2, SF1, GAPDH, RBM27, GATAD2B, MYO1D, TPM4, TNS1, CYB5R3, ACOT7, TPI1, ARPC1B, NDUFS3, HSDL2, ALDH5A1, RPRD2, S100A9, PSME3, EIF2B4, NOP14, PPA2, HBA1, ZNF630, DOCK7, AIMP2, PRKCA, EIF4ENIF1, DNAJA3, AHNAK, GOSR2, MRPL37, NUP214, RNF220, DSG1, PWP1, PSPC1, NDUFS2, CAP1, GNG12, NARS1, DDX1, SUPT6H, TFG, MYL6B, COPS2, EXOSC7, APMAP, TAX1BP1, PSMA7, MED24, PSMD8, LASP1, DTYMK, SERPINB12, GCN1, PHF5A, HSP90AA1, NOSTRIN, PEF1, RPS13, ANP32B, UBE2C, HDLBP, RUVBL2, EEF1B2, LARS1, UQCC2, HK2, DARS1, LRRFIP2, KRT14, ATE1, PCBP2, PHGDH, DNMBP, SMARCC2, USP39, BLMH, SGTA, RNF216, RPA3, SEC16A, ETFB, COPE, KGD4, RANBP2, ACTG2, U2AF2, SNCA, ACTR3, P3H1, DDX6, KDM1A, PGRMC2, PSAP, RPL28, TRAF1, RPL35, VCL, UBA52, NCOA5, SDHA, UBR4, NCOR2, UNC45B, PCCB, RFC4, ARPC3, SHMT2, P4HA1, IRF2BP2, SRSF6, DCAF8, COG3, LAMC1, YAP1, CALML3, HABP4, TSLIG2, BTF3, CNN2, HSPA4, RIOK3, RBCK1, RLIM, CETN2, TPM2, DCAF1, MOXD1, NUP107, MRPL12, TUBB3, TXNDC5, SCD, KRT5, CELF1, XIAP, MYO18A, XPO1, ZNF207, FLNB, HTRA1, MSH6, PCTP, SEC23B, RPL19, PPP1R13B, RPL18, PNO1, NAP1L1, FSCN1, MAT2B, SOD1, PABPC1, NOB1, MCCC2, INTS3, SUPT16H, MAN2B1, PPP6R3, HNRNPH3, RRM2, PDLIM4, HYOU1, EFTUD2, RAB5A, FAM120A, RPL35A, MED15, SYNCRIP, UBA1, CPNE3, ERP44, PPP1R12A, DHX36, TOP1, ADD3, NUP155, POLDIP2, SKP1, ALDOA, CHLSN, PRKACB, RAVER1, AIP, CCAR2, MTHFD1L, UACA, OTUD7B, AP3B1, LEMD3, SART1, EPS8L3, LMNB2, PARP1, SLC4A3, SH3BGRL3, ARHGAP18, WAC, PAFAH1B2, PSMB7, DDX52, LAMB1, CTNNB1, METAP1, PPP3CA, IARS2, BOD1L1, EXOC3, SFN, EIF3J, NOP2, RPSA, YPEL5, NPC2, CCN1, TIMM44, BABAM2, GET3, POLR2A, PDS5A, ANKRD54, BRD4, RNPS1, ANXA1, NOC2L, ADSS2, ABCE1, CIRBP, MSH2, NUP98, FUBP1, HERC4, MRPL39, LMO7, RPS29, TWF1, BRCC3, SPTAN1, ZKSCAN1, ERO1A, ILF2, SNRNP200, DLD, PEPD, RNH1, CCDC92, FKBP14, DDX20, NECAP2, TP53, PTBP3, CTSD, CLTC, TOX, KRTAP20-2, PFKM, CBR1, CTSB, PPP2R2A, ASH2L, PSME1, RING1, TIMM13, RAB2A, EIF3L, HSPB1, RECQL, NHERF2, XRN2, USO1, MYCBP, UNC45A, TCERG1, YWHAH, GABPA, KLHDC2, RACK1, KRT17, MYH14, ERAL1, UCHL3, NSFL1C, ENO1, LYAR, PSMD6, HNRNPAB, RBM42, COQ8A, CRIP1, ADAR, CTR9, PPIF, CAMK2B, PSMB1, HERC1, GTF3C5, PRADC1, LSM14B, COPG1, RPRD1B, METAP2, SCAMP1, TCEAL1, HBB, SH3GL1, PRPF6, TNC, CAD, CLIC1, TUBB4B, FASTKD5, GPX1, SFPQ, PRPF3, NCAPH, NHERF1, EPRS1, HNRNPA2B1, DUT, TMEM33, SERPINE2, TOM1, EXOSC9, NSF, CASP14, NELFB, DECR1, CRTC2, NME1, TIMM8B, G6PD, MIF, MRPL49, CREB1, HEXB, MYBBP1A, DNAJB11, UFD1, EEF1D, SRRM2, SYPL1, TEX2, CSTF1, PALLD, RBBP7, CDC20, NCBP1, TUBAL3, RPS8, LDHB, ATXN10, CDK9, PAICS, SF3B2, MAGED2, TECR, CRYZ, NUP50, ARPC5L, NMT1, UBE2S, SRP54, CTTN, MCM3, SYNPO, ACTN1, PSME2, DMBT1, HNRNPH2, PUM1, HNRNPA0, PDCD6IP, EIF3D, DAP3, HARS2, RPL32, DNAJC3, RAB3A, CTPS1, EPPK1, CDC34, ZC3HAV1, RAD21, UBE2H, BZW2, S100A8, GCDH, CCT4, EPN1, IQGAP3, AFF3, SMARCA4, PSMB2, AP2S1, ERP29, ATP5PO, UBE2A, SURF4, PEBP1, HOOK3, ITGB6, ARFIP2, SQSTM1, MICAL3, MME, JUP, KRT34, UBE3A, DBT, VDAC1, FUCA1, SMC4, EIF5B, ROCK2, UHRF1, CSNK2A2, ENAH, CSRP2, RPL5, FECH, RPS11, SLIRP, TCOF1, VPS13C, NUP93, PSMA6, ACTR2, DNM2, TSLIG3A, GAS2L1, KRT77, USP14, DR1, FKBP2, PGM1, NUP153, INTS4, SRSF1, DSC1, POFUT1, PAK2, RUVBL1, CAPZB, IDH3A, DARS2, SSRP1, RPAP3, CTHRC1, EXOSC2, CNOT9, RNF31, EIF5, PMPCA, SMARCB1, FXR1, HSD17B10, PFDN5, TRMT112, CWC27, RPS3A, PPP6C, ARG1, ARHGAP32, ALDH18A1, ALDH9A1, CALML5, UCK2, SYMPK, SND1, UBE2T, SUGT1, DCTN2, AMPD2, ZC3H4, ACTR1B, ARF5, CTBP1, TIAL1, KRT10, LIMD1, RPRD1A, RCC1, CAV1, TBC1D15, PSMD2, DFFA, IPO9, VCP, SNU13, PUF60, CCT5, PRAF2, ARPC5, VIP, NSUN2, UBR2, RPS19, RAB35, SS18, PGAM1, ALYREF, TBK1, RPS24, FKBP1A, BAG2, FDXR, LGALS3, CEP170, RPL24, LIMS1, RPL9, KDM3B, NUMA1, SART3, RPL23A, ARHGAP1, PNP, BGN, GRID2IP, IDH3B, PDLIM7, CNN3, CLINT1, TXNRD1, COMT, CSTF3, SSBP1, DSP, NIT2, HMGB3, SON, PSMA3, TIMCC, SNRNP40, LRRC40, ANXA11, SPIN1, RCN1, ESYT2, PPP4C, DSTN, S100A6, FAF1, SCAF8, ELAVL1, OAT, MTPN, GLS, NUDC, MRFAP1, ATP6V1B2, TCF12, POF1B, PSMD13, NOLC1, RPL10A, SYNM, GTF2F1, KARS1, LUC7L3, YWHAE, SF3A3, EIF4A1, AHNAK2, RAB3D, NUTF2, SRSF7, TST, VDAC2, RPL8, RAB7A, OXCT1, PPM1G, PCDH10, ABCF2, NUP133, PPME1, SUB1, UBA2, IWS1, COPS3, PYGL, EFCAB5, RO60, UIMC1, RAP1B, USP4, RAB10, ACAA2, RIF1, USP11, CHRM4, SEC13, MRE11, DAZAP1, RTCB, HSPE1, TRA2B, NAPA, PLIN3, MAP7D1, LARP4B, GOLGB1, STRN, ACTC1, PPIH, KRT6A, HELLS, SRP9, HMGB1, MAPK1IP1L, DDX28, TXNDC17, ENDOG, ARHGDIA, ATP6V1A, ARFIP1, LMOD1, AIMP1, DIAPH3, ARL1, CTNNA1, UBE3C, DDX56, EXOSC6, TUFM, NAXE, BAG4, SUCLG1, MYOF, RAE1, EIF3A, PLD3, SUCLG2, TPM1, MYH10, ZFP36L2, DPYSL2, RRN3, ENY2, TTC1, PSMC3, IDE, WDHD1, PHB1, ACTL6A, RRBP1, TOR1A, PTBP1, UBR5, WDR26, PSMD12, FKBP7, EIF6, PNPT1, PITRM1, RPL7A, KRT36, MYO6, NUP54, TLN1, SEH1L, ADD1, IDH3G, PEG10, NDUFA6, NES, PRDX6, RSU1, RFC1, MRPL38, ACTN4, PSMC4, RPS18, DNAH5, RPL21, CNOT2, P4HA2, EIF3I, TSLIG3B, CRIP2, ELP1, AP1M1, PPL, ACSL4, NUP62
